Paper: PMC2897803
Gene lists read by software from the paper's tables and supplementary files (Rummagene). Names were converted to human gene symbols, whatever the organism studied; row order is not kept.

Column: 1471-2407-10-286.nxml--Gene
Caption: Trizol reagent (Invitrogen). Reverse transcription was performed using Superscript III (Invitrogen) and 50 μM oligo(dT)**2**  Primer sequences for PCRBLUCASP8GAPDHHIC-1HIN-1SPARCTHBS1TIG-1ActinMYOD1
Genes (8): CASP8, GAPDH, MED15, MYOD1, SCGB3A1, SPARC, THBS1, ZMYND10
